Paper: PMC12718122
Gene lists read by software from the paper's tables and supplementary files (Rummagene). Names were converted to human gene symbols, whatever the organism studied; row order is not kept.

Column: nihms-2118163.nxml-Table_2-Motor_Level
Genes (6): C2, C3, C4A, C5, C6, C7
